Paper: PMC11276434
Gene lists read by software from the paper's tables and supplementary files (Rummagene). Names were converted to human gene symbols, whatever the organism studied; row order is not kept.

Column: cimb-46-00456.nxml-Table_2-Target
Genes (5): LSAMP NEGR1 IGLON5 NTM OPCML
